Source: Rummagene, which extracts columns of genes from supplementary tables. Genes are given as human symbols even where the study used another organism, and not in the table's order.

Genes (6): C2 C3 C4A C5 C6 C7
Column: mmc9.xlsx-Clusters_of_preys-domain_corr-Cluster

Paper: PMC11585773
